Paper: PMC5404884
Source: Rummagene, which extracts columns of genes from supplementary tables. Genes are given as human symbols even where the study used another organism, and not in the table's order.

Column: pntd.0005539.s005.xlsx-Sheet1-Unnamed_1
Caption: yellow arrows show inconsistent prediction of the function according to the gene expression pattern. **S5 Table**  Smp gene annotations for all differentially expressed genes from Fig 5.(XLSX)  Click here for additional data file
Genes (37): ADAM9 ATM BMPR2 CHRNA4 CREB3 DDR1 ENPP2 FHL1 FTH1 FXN GCH1 GPX1 HMGB1 ITGB1 LONP1 MAPK1 MEF2D NAMPT NDUFAB1 OGG1 OXSM PAK1 POSTN PRDX3 PRDX6 PTPN11 RAC1 SF1 SIRT2 SIRT6 SLC25A27 SOD2 STK17A TFPI TXN TXN2 UCP3

Column: pntd.0005539.s004.xlsx-Sheet1-Unnamed_1
Caption: value. Solid lines indicate direct interactions and dashed lines indicate indirect interactions between molecules. **S4 Table**  Smp gene annotations for all genes shown in the enriched gene network involving DNA replication, recombination and repair affected by HDACi treatment of schistosomula (from Fig 4).(XLSX)  Click here for additional data file
Genes (27): AURKC CFAP91 CIAO2B DHX34 GINS1 GINS2 GINS3 GINS4 KCNB1 KCNS3 MCM7 MCMBP MOCS3 MYH4 NTHL1 POLA1 POLA2 POLD1 POLD2 POLQ PRIM1 RSPH9 TDRD3 THG1L TIMELESS TONSL TPH1

Column: pntd.0005539.s006.xlsx-Planilha1-S6_Table_Smp_gene_annotations_for_all_genes_shown_in_the_schematic_model_of_the_DNA_replication_machinery_from_Fig_10
Caption: nucleosomes to assemble, whereas this process may be unsettled with the inhibition by TSA. **S6 Table**  Smp gene annotations for all genes shown in the schematic model of the DNA replication machinery from Fig 10.(XLSX)  Click here for additional data file
Genes (22): CDC6 CDT1 KAT7 MCM10 MCM2 MCM3 MCM4 MCM5 MCM6 MCM7 ORC1 ORC2 ORC3 ORC4 ORC5 PCNA RFC1 RFC2 RFC3 RFC4 RFC5 SSRP1
